Paper: PMC12162445
Gene lists read by software from the paper's tables and supplementary files (Rummagene). Names were converted to human gene symbols, whatever the organism studied; row order is not kept.

Column: 12672_2025_Article_2243.nxml-Table_1-mRNA_species
Genes (10): BCL2 CXCR3 GAPDH HRAS IQGAP1 IQGAP2 IQGAP3 KRAS PDCD5 TNFRSF10B
